Paper: PMC8781113
Gene lists read by software from the paper's tables and supplementary files (Rummagene). Names were converted to human gene symbols, whatever the organism studied; row order is not kept.

Column: 12885_2022_Article_9194.nxml--Antibody
Caption: Fresh biopsy of cervical cancer tissue was washed with cold RPMI **1**  The fluorescent antibodies used in flow cytometry analysisCD163IL-10PD-1CD68CD14CD45CCR7iNOSCD9TNFαCD11b
Genes (7): CCR7, CD14, CD163, CD68, CD9, IL10, PTPRC
